Paper: PMC12074016
Gene lists read by software from the paper's tables and supplementary files (Rummagene). Names were converted to human gene symbols, whatever the organism studied; row order is not kept.

Column: ACEL-24-e14493-s001.xlsx-DEG_lists-Sadick_2022_DEG
Genes (1213): A2ML1, ABCA1, ABCC3, ABCC4, ABHD3, ABI3BP, ABR, ABTB2, ACACB, ACKR3, ACO2, ACSL3, ACSS1, ACSS3, ACTB, ACTG1, ACTN1, ACYP2, ADAM12, ADAM23, ADAMTS10, ADAMTS17, ADAMTS3, ADAMTS9, ADAMTSL3, ADARB2, ADCY1, ADCY2, ADCY9, ADGRG1, ADGRV1, ADM, AFF3, AGBL1, AGBL4, AGT, AHCYL1, AHCYL2, AHNAK, AKAP12, AKAP13, AKAP6, ALDH1A1, ALDH1A2, ALDH1L1, ALDH7A1, ALG14, ALK, ALPK1, AMZ1, ANGPT1, ANGPTL4, ANKDD1A, ANKFN1, ANO5, ANO6, ANTXR1, ANXA1, APBA2, APLF, APOE, APOLD1, AQP1, AQP4, AR, ARHGAP10, ARHGAP24, ARHGAP26, ARHGAP29, ARHGAP42, ARHGEF10L, ARHGEF3, ARHGEF4, ARID5B, ARL15, ARL17B, ARMC3, ARMH1, ARRB1, ASAP1, ASCC3, ASPNAT, ASTN2, ATF3, ATF7IP, ATG7, ATP10B, ATP1A2, ATP1B2, ATP2B2, ATP5PF, ATP9A, ATRNL1, B3GAT2, BAALC, BACH1, BAG3, BAIAP2, BAMBI, BAZ1B, BCAN, BCAR3, BCAS3, BCAT2, BCKDHB, BCL6, BHLHE40, BICC1, BICD1, BMAL1, BMP2K, BMPER, BNC2, BNIP3L, BOC, BRD2, BRINP1, BRINP2, BSG, C10orf90, C1orf21, C2CD2, C3, C8orf34, CA8, CAB39L, CABLES1, CACNA1D, CACNA2D3, CACNB2, CADPS, CADPS2, CALCB, CALD1, CALM1, CALM2, CALN1, CAMK2B, CAMK2D, CAMK2G, CAMK4, CAP2, CAPS2, CARD18, CASK, CASTOR2, CBR1, CCBE1, CCDC14, CCDC144A, CCDC200, CCDC3, CCDC30, CCDC7, CCDC85A, CCDC91, CCK, CCN1, CCND3, CCNH, CCNY, CCSER1, CD109, CD38, CD44, CD63, CD81, CD99, CDC14B, CDC42EP4, CDH10, CDH2, CDH20, CDH23, CDK19, CDKL1, CDR2, CEBPD, CENPP, CEP112, CEP126, CERS6, CFAP299, CFAP47, CFAP54, CHD2, CHD7, CHI3L1, CHI3L2, CHL1, CHST11, CHST9, CHSY3, CIRBP, CKB, CLDN10, CLIC4, CLIP1, CLIP2, CLMN, CLU, CMSS1, CMYA5, CNKSR2, CNKSR3, CNN3, CNNM2, CNTN1, CNTN5, CNTNAP3, CNTNAP3B, COL11A1, COL16A1, COL21A1, COL23A1, COL24A1, COL27A1, COL4A1, COL4A2, COL4A5, COL5A3, COL8A1, COLEC12, COLGALT2, COTL1, CP, CPAMD8, CPE, CPEB1, CPEB3, CPEB4, CPM, CPNE8, CPQ, CREB5, CRISPLD1, CRPPA, CRYAB, CSPG5, CSRNP3, CSRP1, CST3, CTDSPL, CTNNA2, CTNNA3, CTSD, CTSH, CX3CL1, CXCL14, CYB5B, CYCS, CYP4F3, CYSTM1, DAAM1, DAAM2, DAB1, DBI, DCHS2, DCLK1, DCLK2, DDB2, DDIT4, DDR2, DDX3X, DENND2A, DENND2B, DENND5B, DEPP1, DGKB, DGKD, DGKG, DGKH, DGKZ, DIAPH2, DIXDC1, DKK3, DLC1, DLG2, DLGAP1, DLGAP2, DMGDH, DNAH6, DNAH7, DNAH9, DNAJB1, DNAJC1, DNER, DNM3, DPF3, DPP10, DPY19L3, DPYD, DPYSL2, DSCAM, DSCAML1, DST, DTNA, DTNB, DUSP1, DYNC1I1, DYNLL1, ECE1, EDA, EEF1A1, EFCAB11, EFCAB3, EFEMP1, EFHD1, EGF, EGFR, EGLN3, EHBP1, EIF1, ELF1, ELF2, ELL2, ELN, ELOVL5, ELP4, EMID1, EML6, EMP1, EMX2, ENAH, ENHO, ENO1, ENOSF1, EPB41, EPB41L4A, EPHA6, EPHB1, EPHX1, EPM2A, EPS8, ERBIN, ERC1, ETNPPL, ETV1, ETV6, EVA1C, EXPH5, EYA2, EZR, F3, FABP5, FADS1, FADS2, FADS3, FAIM2, FAM107A, FAM135A, FAM13A, FAM162A, FAM171B, FAM181B, FAM20C, FAM222B, FAM78B, FANCC, FAP, FARP1, FAT3, FAXDC2, FBXL17, FBXL2, FBXO2, FBXO28, FBXO32, FCHSD2, FER, FGD4, FGF1, FGF14, FGF2, FGFR1, FGL1, FHOD3, FKBP5, FLRT2, FN1, FNDC3B, FOCAD, FOS, FOXG1, FOXN3, FOXO1, FOXP1, FRMD4A, FRMD5, FRMPD3, FRMPD4, FRY, FSIP2, FSTL4, FTH1, FTL, FXYD1, FYB2, GAB1, GABRA2, GABRA3, GABRA4, GABRB1, GABRE, GABRG1, GADD45A, GADD45B, GADD45G, GALNT10, GALNT15, GALNT16, GALNT18, GALNT7, GAPDH, GAREM1, GARNL3, GASK1A, GATM, GBP2, GCLM, GEM, GFAP, GFPT2, GFRA1, GINS3, GJA1, GJB6, GLCCI1, GLIS3, GLUL, GMPR, GNA12, GNA14, GNAL, GNAO1, GNG7, GOLGB1, GPC5, GPC6, GPI, GPM6B, GPR137C, GPR158, GPR37L1, GRIA1, GRIA2, GRIA4, GRID2, GRIK1, GRIK2, GRIK4, GRIN2A, GRIN3A, GRIP1, GRK3, GRK5, GRM3, GRM7, GRM8, GSN, GTF2IRD1, GYG2, GYS1, H1-2, H2AC6, H3-3B, HAGHL, HAP1, HCN1, HDAC9, HEATR4, HEPN1, HES1, HES5, HES6, HGF, HHATL, HIF3A, HILPDA, HIP1, HIP1R, HIVEP2, HLA-DRA, HLA-E, HLCS, HMBOX1, HMGA2, HMGCS1, HMGN3, HOPX, HPN, HPSE2, HRH1, HS3ST3A1, HS6ST3, HSD17B7, HSP90AA1, HSP90AB1, HSPA1A, HSPA1B, HSPA5, HSPA8, HSPB1, HSPB8, HSPE1, HSPH1, HTRA1, HUNK, HYDIN, ID1, ID2, ID3, ID4, IDI1, IER5L, IFFO2, IFI16, IFI44L, IFITM3, IGF1R, IGFBP5, IGFBP7, IKZF2, IL17RB, ILDR2, IMMP2L, INSIG1, INTS10, INTS6, IQCJ-SCHIP1, IRAK1BP1, IRS2, ITGB4, ITGB8, ITGBL1, ITM2B, ITM2C, ITPKB, ITPKC, ITPR2, JAM2, JAZF1, JUN, JUNB, JUND, KALRN, KANK1, KANK2, KANSL1, KAZN, KBTBD12, KCND3, KCNE4, KCNIP1, KCNJ10, KCNJ3, KCNMB2, KCNN2, KCNN3, KCNQ5, KCNT2, KCTD1, KCTD8, KIAA0319, KIAA0930, KIAA1217, KIF13A, KIF26B, KIF6, KLF7, KLHL13, KLHL32, KNOP1, KREMEN1, L3MBTL4, LAMA2, LAMC1, LAPTM4A, LARGE1, LCNL1, LCORL, LDLRAD4, LGI1, LGR4, LHFPL6, LIMCH1, LIMS1, LIX1, LMNTD1, LMO2, LMOD1, LPAR1, LRAT, LRMDA, LRRC3B, LRRC4C, LRRC7, LRRC9, LRRFIP1, LRRIQ1, LRRN1, LRRN2, LTBP1, LUZP2, LYN, LYPD6, LYST, MACROD2, MAGI1, MAGI3, MALRD1, MAML2, MAML3, MAN1A1, MAN1C1, MAN2A1, MAOB, MAP1B, MAP3K14, MAP3K20, MAP7, MAPK4, MAPRE2, MAPT, MARCHF1, MARCKS, MARK1, MARK4, MATN2, MB21D2, MBNL1, MBNL2, MBP, MCPH1, MED12L, MEF2C, MEGF9, MEIKIN, MERTK, MFHAS1, MGAT4C, MGAT5, MGLL, MGST1, MIB1, MID1, MIDN, MIPOL1, MLLT3, MMD2, MMP16, MMS22L, MOB3B, MORF4L2, MOXD1, MRAS, MROH7, MRPS6, MRTFA, MRTFB, MSMO1, MSX1, MT-ATP6, MT-CO1, MT-CO2, MT-CO3, MT-CYB, MT-ND1, MT-ND2, MT-ND3, MT-ND4, MT-ND4L, MT-ND5, MT1E, MT1F, MT1G, MT1H, MT1M, MT1X, MT2A, MT3, MTHFD1L, MTHFD2L, MYBPC1, MYLK, MYO10, MYO5C, MYOF, MYOM1, MYRIP, NAALADL2, NALCN, NAMPT, NAPA, NAV3, NBEA, NCAN, NCKAP5, NEBL, NEDD4, NEDD4L, NEGR1, NEK11, NEO1, NFASC, NFATC2, NFKB1, NHSL1, NKAIN2, NKAIN3, NKAIN4, NLGN1, NLGN4X, NMD3, NOD1, NOL4, NOVA1, NPAS2, NPNT, NR2F1, NR3C2, NR4A1, NR4A3, NRP1, NRXN1, NTRK2, NTRK3, NUBPL, NWD1, NXN, OAF, OGFRL1, OPCML, OSBPL11, OSBPL1A, OSBPL3, OSBPL6, OSGIN2, OSMR, OXR1, P2RY14, P3H2, P4HA1, PACRG, PACS1, PADI2, PALLD, PAM, PAMR1, PAPPA2, PARP8, PARVA, PATJ, PBX3, PCDH15, PCDH7, PCED1B, PCNX2, PCSK5, PDE1C, PDE3A, PDE3B, PDE4D, PDE4DIP, PDE7B, PDE8A, PDE8B, PDGFRB, PDK4, PDLIM3, PDS5B, PDSS2, PDZRN3, PDZRN4, PEAK1, PEBP1, PEBP4, PELI2, PER3, PEX5L, PFKFB2, PFKFB3, PFKP, PHACTR1, PHACTR2, PHKA1, PHLDB1, PHLPP1, PHYHD1, PI16, PIK3IP1, PIK3R1, PIK3R3, PIR, PIRT, PKD2, PKIA, PKIB, PLA2R1, PLCE1, PLCG2, PLCH1, PLCL1, PLCXD3, PLD5, PLEKHA5, PLEKHA6, PLEKHA7, PLEKHG1, PLIN5, PLK5, PLOD2, PLP1, PLPP1, PLPP3, PLXDC2, PML, PMP2, PMP22, PNPLA7, PON2, PPARGC1A, PPFIA2, PPM1K, PPP1R15A, PPP1R1B, PPP1R3C, PPP2R2B, PPP2R3A, PRCP, PRDX1, PRDX6, PRELID2, PRICKLE2, PRKACB, PRKAR2B, PRKCE, PRKD1, PRKG1, PRKN, PRKX, PRNP, PSAP, PSD2, PSMA1, PTCH2, PTCHD1, PTGDS, PTGES3, PTMA, PTN, PTPN9, PTPRD, PTPRE, PTPRJ, PTPRK, PTTG1IP, PXDNL, QTMAN, RAB11FIP3, RAB31, RAB7A, RABGAP1L, RAD51B, RALGAPA2, RALGDS, RALGPS2, RALYL, RAMP1, RANBP17, RANBP3L, RAP1GDS1, RAPGEF2, RAPGEF4, RARB, RASD1, RASGEF1B, RASGRF1, RASL12, RASSF8, RBFOX1, RBPMS, RCAN2, RERG, RETREG1, REV3L, RFFL, RFTN1, RFTN2, RFX2, RFX4, RGCC, RGL1, RGMA, RGR, RGS16, RGS20, RGS6, RGS7, RHBDD1, RHOB, RHOT1, RHPN2, RILPL1, RIMS1, RIPK2, RIPOR2, RNF150, RNF19A, RNF217, RNF24, ROBO2, ROCK2, RORA, RPL37A, RPS27, RPS6KA2, RPS6KA3, RSRC1, RTN1, RTN4, RUNX1, RYR3, S100A1, S100B, SAMD3, SAMD4A, SARAF, SASH1, SAT1, SCARA3, SCG2, SCG3, SCGB2B2, SCLT1, SCMH1, SCN11A, SCN1A, SCRG1, SDC4, SDK1, SELENOP, SEM1, SEMA3A, SEMA3B, SEMA3D, SEMA5A, SEMA6A, SEMA6D, SEPTIN11, SEPTIN9, SERGEF, SERPINA3, SERPING1, SERPINH1, SERPINI2, SESN1, SESN3, SEZ6L, SFRP2, SGCD, SGIP1, SH3BGR, SH3D19, SH3PXD2B, SH3RF3, SHANK2, SHC3, SHISA6, SHISA9, SHLD2, SHROOM3, SIK2, SIPA1L1, SIPA1L2, SIPA1L3, SLC13A3, SLC14A1, SLC16A9, SLC1A2, SLC1A3, SLC22A15, SLC25A18, SLC25A33, SLC25A37, SLC25A48, SLC2A3, SLC38A1, SLC38A2, SLC39A11, SLC39A12, SLC39A14, SLC3A2, SLC43A2, SLC44A1, SLC44A3, SLC44A5, SLC4A4, SLC6A1, SLC6A11, SLC7A11, SLC7A2, SLC8A1, SLC9A9, SLCO1C1, SLCO3A1, SMAD1, SMAD9, SMTN, SMYD3, SNAP25, SNAP91, SNCA, SNCAIP, SNED1, SNORC, SNX29, SOCS3, SOD2, SORBS1, SORCS3, SOX6, SOX9, SPAG1, SPAG16, SPAG17, SPARC, SPARCL1, SPATA13, SPECC1, SPIDR, SPP1, SPSB1, SQSTM1, SREBF2, SRGAP1, SRP14, SRPX2, SRSF3, SSBP2, SSH2, SSPN, ST3GAL3, ST6GAL1, ST6GAL2, ST6GALNAC3, ST8SIA1, STAT3, STK32A, STK33, STOM, STS, STX8, STXBP5L, STXBP6, SUGCT, SULF1, SUMF1, SUPT3H, SUSD4, SUSD6, SVIL, SYNE2, SYNM, SYNPO2, SYTL4, TAFA1, TAFA5, TANC1, TBC1D1, TBC1D32, TBC1D4, TBC1D5, TBL1X, TENM1, TENM2, TENM3, TENT5A, TERF2IP, TESC, TESK2, TEX2, TFCP2L1, TFDP2, TFRC, TGFB2, TGFBR3, THRB, THSD4, THSD7A, TIAM1, TIAM2, TIMP3, TIPARP, TJP2, TKT, TLE4, TLN2, TMBIM1, TMBIM6, TMC1, TMEFF1, TMEM108, TMEM117, TMEM132B, TMEM132C, TMEM178B, TMEM184B, TMEM255A, TMEM38A, TMEM47, TMT1A, TMTC1, TNC, TNR, TNRC18, TNRC6A, TNS1, TNS3, TOB1, TOX, TPCN1, TPD52L1, TPM4, TPRG1, TPST1, TPT1, TPTE2, TRAK1, TRDN, TRERF1, TRIM8, TRIM9, TRIO, TRPM3, TSC22D1, TSC22D2, TSHZ2, TSPAN7, TTC28, TTN, TTYH3, TUBA1A, TUBB2B, TUBB3, TXNIP, TXNRD1, UBASH3B, UBB, UBC, UGCG, UGP2, ULK4, UMAD1, UNC5C, UNC79, USP53, USP54, UST, UTRN, UTY, VASN, VAV3, VCAN, VCL, VEGFA, VIM, VWA3A, VWA8, VWCE, WARS1, WBP2NL, WDFY2, WDR49, WIF1, WLS, WRN, WWC1, WWOX, WWTR1, XKR6, YTHDF1, ZBTB16, ZBTB46, ZBTB7C, ZC3H12C, ZC3H6, ZC4H2, ZCCHC24, ZDHHC14, ZDHHC20, ZEB1, ZFAND5, ZFP36, ZFP36L1, ZFP36L2, ZFYVE28, ZHX2, ZMAT1, ZMAT3, ZMYND8, ZNF345, ZNF365, ZNF438, ZNF608, ZNF609, ZNF704, ZNF804B, ZNF98, ZNRF3, ZSCAN31, ZSWIM5, ZSWIM6
